Paper: PMC5095044
Gene lists read by software from the paper's tables and supplementary files (Rummagene). Names were converted to human gene symbols, whatever the organism studied; row order is not kept.

Column: oncotarget-07-36854.nxml--Official_symbol
Caption: genes were up-regulated by more than 2-fold after E47 activation in both KM-H2 and SUP-HD**1**  Genes modulated by TCF3/E2A in cHL cell linesSup-HD1APAF1BIKBIRC1BOKCASP10CASP5TNFRSF10ATNFRSF11BTNFRSF17TNFSF11TNFSF13CD40LGFASLGTNFSF8TRAF4
Genes (15): TRAF4 TNFSF8 TNFRSF11B BOK TNFRSF10A TNFRSF17 TNFSF11 CASP10 NAIP FASLG BIK CD40LG APAF1 CASP5 TNFSF13
